Paper: PMC9355403
Source: Rummagene, which extracts columns of genes from supplementary tables. Genes are given as human symbols even where the study used another organism, and not in the table's order.

Column: Table_3.XLS-RNA-RNA_ATP5MG-pairGeneName
Caption: Click here for additional data file
Genes (314): AARS1 ABCE1 ACSL4 ACTB ACTG1 ADGRG5 AFTPH AGO1 AICDA AIF1L ALAS1 ALCAM ALDOA ANKRD17 ANXA2 APAF1 APH1A AQR ARAF ARF3 ARL2 ATP1A1 ATP2B1 ATP5MC1 ATP5MC2 ATP5MGL B2M B3GNT2 BACH1 BAZ1A BLCAP C12orf76 C14orf132 C19orf44 C1QBP C2CD2L CALR CAPNS1 CASP3 CCAR1 CCDC8 CCL4L1 CD46 CD74 CD99 CDC42 CENPX CERS2 CHD2 CLEC2D CNR2 COL18A1 COPRS COPS8 COPZ1 CSDE1 DDX24 DDX27 DDX6 DGKD DHCR7 DHX15 DNAJA2 DPM2 DSTN EDARADD EEF1D EEF1G EIF1 EIF1AX EIF3C EIF3F EIF3L EIF5A EPB41 ERBB3 ERP29 ESRP1 ESYT1 ESYT2 EXOC7 FAM168B FAM76B FASN FAU FCMR FERMT2 FN1 FTL FTSJ3 FUS FXR1 G6PC3 GDI2 GEMIN4 GIMAP4 GNAI2 GNG12 GOT2 GPRASP1 GSK3B GSTP1 GTF3C4 H3-3B HACD4 HCK HIF1A HINT1 HLA-B HMGN2 HNRNPA0 HNRNPC HSP90AB1 HSP90B1 HSPA4 ICAM1 ID1 IDE IGF2 IKBKB IL16 INSIG1 IRF7 IRF9 ITGB1 JMJD1C KIF18A KIFAP3 KPNB1 LAPTM5 LDHB LGALS9 LRRFIP1 LSS LYPLAL1 MAD2L2 MAP4 MAPK6 MARCKSL1 MARK4 MBD1 MCM7 MCU MDH2 MEAF6 METTL9 MEX3C MIB1 MIF MKNK2 MLEC MRFAP1 MRPS2 MRPS6 MRS2 MT-CO1 MT-CO2 MT-ND3 MT-ND4 MTPN MTRR MYL6 MYO1G MYPOP NBEAL1 NCK1 NDUFB8 NIPA2 NIPSNAP1 NIPSNAP2 NLGN4X NME1-NME2 NME2 NONO NOP56 NT5C3B NUAK1 OAS1 PARL PCBP1 PDLIM1 PGLS PGP PKM PLAAT4 PLP2 PNRC2 POU5F1B PPFIBP2 PPIA PPP2CA PPP2R1A PRPS2 PSMB3 PSMB4 PSME3 PSRC1 PTPN6 PUM1 QPRT RAB21 RAB5IF RACK1 RANGRF RASSF3 RBBP4 RBM23 RBMX RHOA RIMS2 RND2 RNPEP ROR2 RPL13 RPL15 RPL18A RPL19 RPL23 RPL27 RPL3 RPL6 RPL8 RPLP0 RPS11 RPS12 RPS17 RPS18 RPS2 RPS27L RPS29 RPS3 RPS6 RPS9 RPUSD4 RRAGD SASH3 SCAMP5 SDF2 SEC11A SELENOH SFPQ SH3BGRL3 SLC25A6 SLC2A1 SLC30A6 SLC35E1 SLC38A1 SLC3A2 SLC44A1 SLC5A3 SLC5A6 SLC7A1 SLC9D1 SMAP2 SMARCA2 SMARCD2 SMC2 SMN2 SMPDL3B SMS SNAP23 SNIP1 SNU13 SNX4 SOD1 SPARC SPSB4 SREBF2 SSRP1 ST3GAL2 STOM SYNGR2 SYS1 TAF10 TAF5L TBC1D9B THOC5 TLK2 TM9SF4 TMSB10 TMSB4X TPI1 TPM3 TPT1 TRA2A TRA2B TRAK2 TRMT5 TSC22D1 TSPAN14 TUBB UBA52 UBB UBE2D2 UBE2J2 UBE2N UBE2Z UBL5 UHMK1 UNC119B VASP VDAC1 VIM VIRMA VPS18 WBP2 WDR33 XRCC6 YAF2 YRDC ZMIZ1 ZNF200 ZNF300 ZNF439

Column: Table_1.XLSX-newAll-Gene_symbol
Caption: Click here for additional data file
Genes (1317): AAK1 AASDHPPT ABCA1 ABCB10 ABCD3 ABCE1 ABHD10 ABHD18 ABHD2 ABI1 ABI3BP ABITRAM ABL2 ACADSB ACAP2 ACER3 ACSL3 ACSL4 ACTR2 ACVR2A ACVR2B ADAM10 ADAM9 ADAMTS5 ADD3 ADGRG6 ADH1B ADH4 ADH5 ADRB1 AEBP2 AFDN AFF1 AFF4 AFG2A AFTPH AGL AGPS AHNAK AHR AIF1L AK3 AKAP11 ALG13 ALG2 AMOT ANGEL2 ANKIB1 ANKLE2 ANKRD13A ANKRD17 ANKRD28 ANKRD50 ANLN ANO6 ANP32E ANTXR1 ANXA1 AP5M1 APBA2 APBB2 APIP APOLD1 APPBP2 APPL1 ARCN1 ARF4 ARFGEF2 ARHGAP20 ARHGAP28 ARHGAP5 ARID2 ARID4A ARID5B ARL5A ARMC1 ARMC10 ARNT ARPP19 ARRDC3 ARSB ASAH2 ASAH2B ASPH ASXL2 ATE1 ATF1 ATG2B ATM ATP11C ATP13A3 ATP2B1 ATP2B4 ATP2C1 ATP6V1A ATP6V1C1 ATP6V1D ATP7A ATP8B1 ATP9A ATPAF1 ATRNL1 ATRX ATXN1 ATXN3 AZIN1 B3GNT2 B4GALT5 B4GALT6 BACH1 BAG5 BAMBI BCAP29 BCAR3 BCAS2 BCAT1 BCL11A BCLAF1 BECN1 BICRAL BIVM BKGD BLOC1S4 BLOC1S6 BLTP3A BMPR1A BNC2 BNIP2 BNIP3L BOD1L1 BOLA3 BPNT2 BRINP3 BRWD1 BTBD1 BTBD7 BZW1 C12orf60 C1D C1orf198 C1orf21 C21orf91 C2CD5 C4orf46 C5orf15 CA8 CACNA2D1 CADM2 CALD1 CALU CAMK2D CAMK2N1 CAMK4 CAMSAP1 CAMSAP2 CANX CAPN2 CAPZA1 CASD1 CASP3 CBL CCDC117 CCDC126 CCDC170 CCDC186 CCDC47 CCDC88A CCDC90B CCDC91 CCL7 CCNC CCNG1 CCNJ CCNT2 CCP110 CCPG1 CCSAP CCSER2 CD164 CD2AP CD46 CD55 CD59 CDC27 CDC50A CDC50B CDC73 CDK17 CDK6 CDON CDYL2 CEBPG CELF2 CENPC CENPK CENPP CENPQ CENPS CEP135 CEP43 CEP44 CERS6 CFAP97 CFL2 CGGBP1 CHAC2 CHD6 CHD7 CHIC1 CHML CHMP1B CHMP2B CHORDC1 CHST15 CHSY1 CHURC1 CILK1 CIRSR CLASP2 CLDN12 CLDND1 CLIC4 CLINT1 CLIP4 CLK4 CLOCK CLTC CMTM6 CNOT6 CNOT6L CNOT7 COG3 COL12A1 COL4A1 COL4A6 COL5A1 COMMD8 COPS2 CORO1C COX5A CPD CPEB2 CPEB3 CPEB4 CPLANE1 CRBN CREB1 CREB5 CREBRF CREG1 CRIM1 CRISPLD1 CRNKL1 CRYZ CSDE1 CSNK1G3 CSPP1 CTDSPL2 CTNND1 CTR9 CUL4A CUL5 CWC25 CXCL1 CXCL2 CXCL5 CXCL8 CYBRD1 CYCS CYP1B1 DAAM1 DAZAP2 DBR1 DBT DCAF10 DCAF16 DCAF17 DCAF8 DCP1A DCP2 DCTN4 DCTN6 DCUN1D1 DCUN1D4 DDX17 DDX3X DDX3Y DEK DENND1B DENND5B DENND6A DEPDC1 DEPDC1B DESI2 DHX40 DICER1 DIP2B DIPK2A DIXDC1 DLAT DLG3 DMXL1 DNAAF9 DNAJB14 DNAJB9 DNAJC10 DNAJC12 DNAJC16 DNAJC2 DNAJC6 DOCK10 DOCK7 DPY19L4 DR1 DSC2 DSTYK DTL DUSP19 DUSP6 DYNLT3 DYRK1A DYRK2 DZIP1 E2F5 E2F7 ECHDC1 ECT2 EDEM1 EDEM3 EDIL3 EEA1 EEIG2 EFCAB14 EFR3A EID2B EIF2A EIF2AK3 EIF4E EIF4E3 EIF5 ELAVL1 ELF1 ELK4 ELL2 ELOVL4 ELOVL5 ELOVL7 ENAH ENPP4 ENPP5 EOGT EP300 EPAS1 EPB41L3 EPB41L4B EPHA4 EPHA7 EPM2AIP1 EPS15 EPS8 EREG ERI1 ERI2 ESRP1 ESYT2 ETAA1 ETNK1 ETS1 ETV6 EXOC5 EXOC8 EXOSC3 FAF2 FAM107B FAM111A FAM114A2 FAM117B FAM120A FAM135A FAM234B FAM241A FAM76B FAM8A1 FAM91A1 FANCF FAR1 FBXL20 FBXO21 FBXO22 FBXO33 FBXO4 FBXW11 FCHO2 FDX1 FEM1C FERRY3 FGD4 FGD6 FGF2 FHIP2A FKBP1A FKTN FLRT2 FLRT3 FMR1 FNBP1 FNBP1L FNDC3B FNIP1 FNIP2 FOXA1 FOXC1 FOXN2 FOXN3 FOXO1 FOXO3 FOXP1 FREM2 FRMD6 FRMPD4 FRS2 FSD1L FSTL1 FSTL5 FTO FYCO1 FYTTD1 FZD3 FZD4 FZD5 G3BP2 GABPA GABPB1 GABRA1 GADD45A GALNT1 GALNT7 GARRE1 GATAD1 GATAD2B GBP1 GCA GCC2 GCNT2 GDAP1 GDAP2 GDPD1 GINS1 GIT2 GJC1 GK5 GLB1 GLCCI1 GLIPR1 GLO1 GLUD1 GMFB GNA13 GNAI1 GNAI3 GNB4 GNG12 GNPDA1 GNPNAT1 GNPTAB GNS GOLGA8B GOLM1 GOLPH3 GOLPH3L GOLT1B GOSR1 GPALPP1 GPAM GPBP1 GPD1L GPD2 GPR180 GREM1 GRK3 GRK5 GRPEL2 GRSF1 GSKIP GSPT1 GTF2A1 GXYLT1 H2AZ2 H3-3B HBP1 HBS1L HDAC2 HDAC9 HECA HECTD2 HELZ HIBCH HIGD1A HIPK1 HIVEP2 HLTF HMMR HNRNPA2B1 HNRNPA3 HNRNPC HNRNPLL HNRNPU HOMER2 HP1BP3 HS2ST1 HS6ST3 HSBP1 HSD17B13 HSDL1 HSDL2 HSPA13 HSPH1 HYCC1 HYCC2 HYLS1 ICMT ID2 IDE IDS IER3IP1 IFT80 IKBIP IKZF2 IL1RAP IMPACT ING1 INO80D INSIG2 INTS2 INTS6 IPCEF1 IPO5 IQCK IREB2 IRX2 ISOC1 ITGA6 ITGAV ITGB8 ITPR1 ITPRID2 ITPRIPL2 JADE1 JAG1 JAK2 JCAD JKAMP KANSL3 KAT2B KAT6A KATNAL1 KCTD12 KCTD20 KDM5A KHDC4 KIAA0586 KIAA1143 KIF20B KIF23 KIF3A KIF5C KITLG KLF12 KLF3 KLF5 KLHL15 KLHL28 KLHL42 KLHL8 KPNA3 KRABD5 KRAS KRIT1 KRR1 L2HGDH LACTB LACTB2 LANCL1 LAPTM4B LARP4 LBR LDHA LEPR LGALSL LHFPL2 LIFR LIMCH1 LIN28B LIN7A LIN7C LMAN1 LMBRD1 LMNB1 LMO7 LPGAT1 LPP LRP11 LRP6 LRRC40 LRRC58 LRRFIP1 LYPD6 LYSMD3 LYST MAF MAGI1 MAGI3 MAK16 MAL2 MAN1A1 MAN1A2 MAP1B MAP1LC3B MAP2 MAP3K1 MAP3K2 MAP3K20 MAP3K8 MAP4K4 MAP9 MAPK1 MAPK9 MARF1 MATN3 MBNL1 MBNL2 MBTD1 MCFD2 MCL1 MCPH1 MCU MECP2 MED13 MED13L MEGF9 MEIS1 METTL9 MFAP3 MGAT4A MIB1 MIER1 MINPP1 MIPOL1 MISO1 MKLN1 MKX MMP16 MMS22L MMUT MOB4 MORC3 MPHOSPH9 MRE11 MRFAP1 MRPL42 MSH2 MSX1 MTDH MTF1 MTF2 MTHFS MTMR12 MTMR9 MTPN MTUS1 MTX3 MXD1 MYO10 MYO5B MZT1 N4BP2 NAA16 NAA50 NAB1 NADK2 NAMPT NANP NAP1L1 NAPEPLD NARS1 NBN NCAPG NCBP1 NCK1 NCOA1 NCOA2 NCOA3 NCOA4 NDFIP2 NEBL NECAB1 NEDD1 NEDD4 NEGR1 NEK7 NEMP1 NET1 NEXMIF NF1 NFAT5 NFIB NFXL1 NIN NIPA1 NNT NOM1 NR1D2 NR2C2 NR3C1 NR4A2 NR4A3 NRCAM NRIP1 NSD3 NTM NTN4 NUAK1 NUDT21 NUDT4 NUFIP2 NUP43 NUP50 NUP58 NUS1 OAS2 OGT OLR1 ONECUT2 OSBPL11 OSBPL3 OSBPL8 OSGIN2 OSTM1 OTUD6B OXR1 P2RY1 PAG1 PAIP1 PAIP2 PAK2 PALLD PALM2AKAP2 PALS1 PAN3 PAPPA PARD6B PBRM1 PBX3 PCDH10 PCDH18 PCDH7 PCDH8 PCGF5 PCMT1 PCMTD2 PCNP PDCD4 PDCD6IP PDCL PDE12 PDE3A PDE4B PDE4D PDE5A PDHX PDK1 PDK4 PDLIM5 PDS5B PDZD2 PELI1 PELI2 PERP PGAP1 PGK1 PGM2L1 PGRMC1 PHACTR2 PHC3 PHF13 PHF14 PHF20L1 PHF6 PHLDA1 PHTF2 PI15 PIGK PIGM PIGW PIK3C2A PIK3C3 PIK3CA PIK3R1 PIKFYVE PIP5K1A PITPNB PITX2 PJA2 PKN2 PKP1 PLAG1 PLAGL1 PLCB1 PLEKHB2 PLEKHH2 PLPP3 PLS1 PLS3 PLSCR1 PMEPA1 PNN PNPLA8 PNRC1 PNRC2 POGZ POLI POLK POLR1F POLR2K POLR2M POLR3G POMP POU3F2 PPAT PPFIBP1 PPIL4 PPIP5K2 PPM1A PPM1B PPM1H PPM1L PPP1CB PPP1R12A PPP1R3D PPP1R3F PPP2CA PRDM1 PRDM10 PREPL PRKAA1 PRKAA2 PRKAB2 PRKACB PRKAR1A PRKCA PRKCE PRKCH PRKCI PRKD3 PRP4K PRPF18 PRRG1 PSD3 PSMD5 PTBP3 PTER PTGFRN PTGS2 PTP4A1 PTPDC1 PTPN11 PTPN4 PTPRE PTPRG PTPRJ PUM1 PUM2 PURB PWWP2A QKI QSER1 QTRT2 RAB10 RAB11A RAB18 RAB22A RAB23 RAB3GAP2 RAB5IF RAB6A RABEP1 RABGEF1 RAD21 RAD23B RALA RANBP6 RANBP9 RAP2A RAP2C RAPGEF2 RAPGEF6 RAPH1 RASSF8 RBL2 RBM12 RBM22 RBM26 RBM27 RBM41 RBMS1 RBMS3 RC3H1 RCN2 RCOR1 RDH11 RDX RECK REEP1 REEP3 REV3L RFK RFWD3 RFX7 RHOBTB3 RHOQ RHOU RHPN2 RICTOR RIMKLB RIMOC1 RIOK3 RLIG1 RLIM RMND5A RNASEL RND3 RNF11 RNF138 RNF14 RNF141 RNF144B RNF182 RNF217 RNF38 RNGTT RO60 RORA RP2 RPE RPL15 RPRD1A RPRD1B RPS6KB1 RRAS2 RSBN1 RSRP1 RSU1 RTN3 RUNDC3B RUNX1 RYBP SAMD5 SAMSN1 SAMTOR SAP18 SART3 SASH1 SASS6 SATB1 SATB2 SAV1 SBDS SCAF8 SCAMP1 SCARB2 SCML2 SCOC SCP2 SCRN1 SCYL2 SDCBP SEC24A SEC62 SECISBP2L SEL1L SELENOI SELENOT SEMA3C SENP6 SEPTIN10 SERTAD2 SESN1 SETX SGCB SGMS1 SGPP1 SH2B3 SH3BP4 SH3GLB1 SH3PXD2A SH3RF1 SHMT1 SHPRH SIAH1 SIKE1 SIPA1L2 SIX4 SKA2 SKAP2 SLAIN2 SLC11A2 SLC12A2 SLC16A7 SLC19A2 SLC1A2 SLC25A16 SLC25A24 SLC25A25 SLC26A2 SLC2A13 SLC30A6 SLC35A1 SLC35A2 SLC35A5 SLC38A1 SLC38A2 SLC39A8 SLC39A9 SLC41A3 SLC44A1 SLC4A7 SLC5A3 SLC6A14 SLC71A1 SLC7A11 SLC7A2 SLC7A6 SLK SLMAP SMAD2 SMAD3 SMAD5 SMARCAD1 SMC1A SMC2 SMC5 SMC6 SMCHD1 SMIM15 SNAPC1 SNRPF SNTB1 SNTB2 SNX1 SNX13 SNX16 SNX4 SOAT1 SOCS6 SON SOS2 SOX9 SP3 SP4 SPART SPAST SPATA18 SPCS3 SPIN1 SPOPL SPRED2 SPRY2 SPRYD7 SPTSSA SREK1IP1 SRP72 SRP9 SRPK1 SRPK2 SRRM1 SRSF3 SRSF6 SRSF7 SS18 SS18L1 SSR1 SSX2IP ST13 ST7 STAG2 STAM2 STARD13 STAU1 STAU2 STC1 STEAP2 STIM2 STK26 STK38 STK38L STOM STRIP2 STRN STRN3 STS STX12 SUB1 SUCO SUZ12 SWAP70 SYNCRIP SYNJ1 SYNJ2BP SYT1 SYT4 TAB2 TACC1 TAF12 TAF2 TANC1 TAX1BP1 TBC1D12 TBC1D15 TBC1D4 TBC1D5 TBC1D9 TBL1XR1 TC2N TCF12 TEAD1 TENT4B TENT5A TFAM TFAP2A TFAP2C TFPI TGFB2 TGIF2-RAB5IF TGOLN2 THOC2 TIAM1 TIFA TIMCC TIMP3 TLCD4 TMC7 TMED10 TMED2 TMED5 TMEM106B TMEM135 TMEM144 TMEM170B TMEM192 TMEM200A TMEM230 TMEM245 TMEM38B TMEM47 TMEM50B TMEM64 TMEM65 TMOD2 TMPO TMTC1 TMTC3 TMX3 TNFRSF21 TNKS2 TNPO1 TOB1 TOP1 TOP2A TOPORS TOR1AIP2 TP53INP1 TP63 TPM1 TPM3 TPR TRA2A TRAF5 TRAPPC2 TRAPPC8 TRIM2 TRIM23 TRIM25 TRIM33 TRIM35 TRIM44 TRIM52 TRMT13 TRMT1L TRNT1 TRPM7 TRPS1 TRUB1 TSC1 TSNAX TSPAN12 TTBK2 TTC33 TWF1 TXNRD1 U2SURP UBA3 UBA6 UBE2B UBE2D1 UBE2K UBE2Z UBE3A UBE4A UBL3 UBN2 UBQLN1 UBTD2 UBXN2B UBXN4 UCHL5 UFL1 UFM1 UHMK1 ULK2 USF3 USP15 USP24 USP31 USP37 USP45 USP46 USP48 USP53 UTP14C UTP6 UTRN VAMP4 VAV3 VCPKMT VEZF1 VEZT VMA21 VPS26A VPS4B WAC WAPL WASHC4 WDFY1 WDR36 WDR43 WDR47 WDR76 WNT5A WSB1 WTAP WWC2 XIAP XPA XPO1 XPO4 XRCC5 XRN1 YAP1 YES1 YIPF4 YPEL5 YTHDF3 ZBTB14 ZBTB24 ZBTB33 ZBTB34 ZBTB41 ZBTB8A ZBTB8B ZDBF2 ZDHHC7 ZFAND1 ZFHX4 ZFP1 ZFP3 ZFP30 ZFYVE16 ZHX1 ZIC5 ZMPSTE24 ZMYM1 ZNF100 ZNF106 ZNF117 ZNF148 ZNF175 ZNF197 ZNF200 ZNF207 ZNF24 ZNF248 ZNF254 ZNF260 ZNF267 ZNF28 ZNF280B ZNF280D ZNF292 ZNF320 ZNF326 ZNF33B ZNF345 ZNF451 ZNF507 ZNF518A ZNF555 ZNF607 ZNF614 ZNF621 ZNF641 ZNF655 ZNF674 ZNF678 ZNF776 ZNF792 ZNF91 ZYG11B

Column: Table_2.XLS-ATP5MG_HEART_COEX-Gene_Symbol
Caption: Click here for additional data file
Genes (200): AAMDC ACOT13 ACYP2 AIFM1 AIG1 AK1 ALKBH7 ANAPC11 ANAPC16 APOO AS3MT ATP5F1A ATP5F1C ATP5MC1 ATP5MC2 ATP5MC3 ATP5ME ATP5MF ATP5MJ ATP5MK ATP5PB ATP5PD ATP5PF ATP5PO ATPAF1 C22orf39 CHCHD7 CISD1 CMC1 CMC4 COA1 COA3 COMMD3 COPS5 COQ2 COQ6 COX14 COX17 COX4I1 COX5A COX5B COX6B1 COX6C COX7A2 COX7B COX7C COX8A COXFA4 CUEDC2 CYC1 DBI DCTN3 DDT DECR1 DMAC1 DNAJC19 ECI1 EIF3K ETFB FAHD2A FAM162A FAM229B FDX1 FH FIS1 FKBP3 FUNDC1 FUNDC2 GABARAPL2 GLRX5 GNAS GPI GRHPR GSTK1 H2AZ2 HAX1 HIBADH HIGD2A HINT2 HMGN3 HSPB3 IAH1 IDH3B IDH3G IFTAP IMMT ISCU KGD4 LAMTOR5 MB MDH1 MDH2 MED9 MGST3 MICOS10 MICOS13 MOCS2 MPC1 MPC2 MRPL16 MRPL21 MRPL22 MRPL33 MRPL40 MRPL51 MRPL53 MRPL57 MRPS15 MRPS24 MRPS33 MRPS7 MRPS9 MSRB2 MTFR1L MTX2 NAXE NDUFA1 NDUFA10 NDUFA12 NDUFA13 NDUFA2 NDUFA3 NDUFA6 NDUFA7 NDUFA8 NDUFAB1 NDUFAF5 NDUFB1 NDUFB10 NDUFB11 NDUFB2 NDUFB3 NDUFB5 NDUFB6 NDUFB7 NDUFB8 NDUFB9 NDUFC1 NDUFC2 NDUFS3 NDUFS4 NDUFS5 NDUFS6 NDUFS7 NDUFS8 NDUFV1 NDUFV2 NEDD8 OXA1L PEBP1 PET100 PFDN1 PLGRKT PNPLA4 PPIF PRDX2 PRDX5 PSMB6 PTGES2 QDPR RNF5 RTL8C SDHB SELENOW SIAE SIRT2 SLC25A11 SLC25A3 SLIRP SMDT1 SMIM26 SMIM30 SNRNP25 SOD1 SPAG7 SPATA24 SUCLG1 THAP4 TIMM17B TIMM21 TMEM126A TMEM14B TMEM14C TOMM40L TOMM7 TXN2 UBE2D4 UBL5 UQCC1 UQCC2 UQCR10 UQCR11 UQCRB UQCRC2 UQCRFS1 UQCRH UQCRQ VDAC1 VDAC3 XTBD1
